Paper: PMC6756236
Gene lists read by software from the paper's tables and supplementary files (Rummagene). Names were converted to human gene symbols, whatever the organism studied; row order is not kept.

Column: 41388_2019_891_MOESM6_ESM.xlsx-siTRIM65_vs_siCTL-Gene_symbol
Caption: Dataset 2
Genes (158): ABCC10 ADSL ALG1 ANKRD44 ANKZF1 ANXA6 APOL2 ARHGAP35 ARHGAP5 ARMC1 ARPC3 ARSL ASPH ASPSCR1 ATP5MG ATP6V1F BCKDHB C1orf167 CACNG6 CADM1 CALML3 CAPZA1 CCDC59 CD63 CENPF CHAMP1 CIAO1 CIB1 CNN2 CNPY2 COG4 COX7C CRK CSTF2 CTBP1 CUX1 DAD1 DBI DDB1 DPCD DPY30 DSTN DYNC1LI1 DYNC1LI2 EEF1E1 EIF3L ENY2 EP300 EWSR1 EXOC6 FAM114A2 FAM234A FARP1 FNDC3B FPGS GANAB GCLC GGA1 GNL3L GPR108 GSTP1 H3-3A H3-3B HAUS8 HERC4 HMCES HNRNPD HNRNPDL HPCAL1 HSBP1 HSD17B11 HSD17B12 HUS1 ICA1 INPPL1 IPO11 ITFG1 ITM2B JPT1 KIF1C LAMTOR4 LENG1 LIPA LNPK LRPAP1 LUC7L3 MAGT1 MESD MIA2 MRPL15 MSH3 MYH14 NACAD NFU1 NOLC1 NOP58 NUP54 OCLN OXLD1 P4HB PAK2 PCYOX1L PCYT2 PDCL3 PDZD8 PFDN5 PFKL PKDREJ PLRG1 PLS3 POLR2J2 POLR2J3 PPP3R1 PRAF2 PTMA PTPRG PXN RABGGTB RHOB RPL35A S100A10 S100A14 S100A16 SBF1 SCARB2 SEC63 SERPINB8 SF3B5 SKIC3 SLC12A4 SLC38A2 SOD1 SPAG5 SPRYD4 SRI STEAP3 STX12 SYPL1 TASOR TBC1D10B TCF7 TFAP4 THOC3 THOC6 TIMM13 TMEM17 TOMM40 TSNAX UBE2Z UBE3A UCK2 UQCC6 UTRN VIRMA YAP1 ZC3HAV1L ZNF551 ZPR1
